Gene lists read by software from the paper's tables and supplementary files (Rummagene). Names were converted to human gene symbols, whatever the organism studied; row order is not kept.

Genes (5): CX3CL1 CXCL16 HMGB1 IL13 IL4
Column: v1.xml-Table_1-Neuroimmune_Molecule

Paper: PMC6120815
